Paper: PMC12572471
Gene lists read by software from the paper's tables and supplementary files (Rummagene). Names were converted to human gene symbols, whatever the organism studied; row order is not kept.

Column: 12672_2025_3765_MOESM4_ESM.csv--BTN2A2
Genes (78): ADORA2A, BTLA, BTN2A1, BTN3A1, BTNL3, BTNL9, CD160, CD209, CD226, CD27, CD274, CD276, CD28, CD40, CD40LG, CD47, CD70, CD80, CD86, CD96, CEACAM1, CTLA4, HAVCR2, HLA-A, HLA-B, HLA-C, HLA-DMA, HLA-DMB, HLA-DOA, HLA-DOB, HLA-DPA1, HLA-DPB1, HLA-DQA1, HLA-DQB1, HLA-DRA, HLA-DRB1, HLA-DRB3, HLA-DRB4, HLA-DRB5, HLA-E, HLA-F, HLA-G, ICOS, ICOSLG, IDO1, KIR2DL1, KIR2DL2, KIR2DL3, KIR2DL4, KIR2DL5A, KIR2DL5B, KIR2DS1, KIR2DS2, KIR2DS3, KIR2DS4, KIR2DS5, KIR3DL1, KIR3DL2, KIR3DL3, KIR3DS1, LAG3, LGALS9, PDCD1, PDCD1LG2, PVR, SIRPA, TDO2, TIGIT, TNFRSF14, TNFRSF18, TNFRSF4, TNFRSF9, TNFSF14, TNFSF18, TNFSF4, TNFSF9, VSIR, VTCN1
